Paper: PMC10199008 (part 1 of 2)
Source: Rummagene, which extracts columns of genes from supplementary tables. Genes are given as human symbols even where the study used another organism, and not in the table's order.

Column: 41467_2023_38588_MOESM8_ESM.csv--Unnamed_4
Caption: a highly sensitive transcriptome read-out (Supplementary Data 4). Scanpy analysis27 of Constellation-seq data identified 1**5**  Supplementary Data 5
Genes (49): EXOC6B, CDH1, DSP, GAREM1, SACK1B, PERP, ARL8B, DSG3, DYRK1A, SPPL3, MAST4, SLMAP, SBF2, S100A2, ABI1, FHIP1A, MAP4K5, CA12, KCMF1, NHSL1, SFN, DENND2C, DLG1, MAPK6, ZNF292, NEDD4L, MED13L, ATP2B4, PARD3, SMG1, PUM2, IRF6, S100A14, PPP2R2A, PPP4R1, CLDN1, SLC2A1, ERO1A, UBE2G1, SERPINB5, DAAM1, NDRG1, MACF1, DSC3, LRRFIP2, EHF, DIP2B, AFDN, GNAI1

Column: 41467_2023_38588_MOESM8_ESM.csv--Unnamed_11
Caption: a highly sensitive transcriptome read-out (Supplementary Data 4). Scanpy analysis27 of Constellation-seq data identified 1**5**  Supplementary Data 5
Genes (49): CEBPB, ZHX2, LAPTM4A, SH3PXD2B, CXCL2, ATP13A3, LGALS1, PNRC1, ABCA1, PNRC2, GEM, HIVEP2, AXL, RND3, PALM2AKAP2, TNFAIP6, ANXA5, SELENOM, LPAR1, FNDC3B, BASP1, CREB5, ARID5B, KAZN, FGFR1, MMP2, ABI3BP, FTH1, CD44, CFD, CTSL, BICC1, EIF1, CBLB, VIM, SOD2, SDK1, DCN, GFPT2, ABL2, LGALS3, NFKBIA, PID1, PEAK1, CFH, CCBE1, MT2A, SDCBP, APOD

Column: 41467_2023_38588_MOESM8_ESM.csv--Unnamed_18
Caption: a highly sensitive transcriptome read-out (Supplementary Data 4). Scanpy analysis27 of Constellation-seq data identified 1**5**  Supplementary Data 5
Genes (50): VIM, CYBRD1, CCN1, CXCL14, CST3, PIK3R1, FBLN1, CD63, ANK2, COL6A3, LAMA2, BICC1, COL1A1, LGALS1, ADH1B, CD81, SERPINF1, HSPA1A, CD99, DCN, LAPTM4A, PMP22, S100A4, SERPING1, TIMP2, LPAR1, NUCKS1, COL6A1, COL3A1, CTSK, C1S, COL1A2, TWIST2, DCLK1, CFD, COL12A1, SFRP2, SLIT3, COL6A2, CFH, ZFP36, APOD, S100A6, S100A10, GSN, FOS, EGR1, CCDC80, IGFBP5, NEGR1

Column: 41467_2023_38588_MOESM8_ESM.csv--Unnamed_25
Caption: a highly sensitive transcriptome read-out (Supplementary Data 4). Scanpy analysis27 of Constellation-seq data identified 1**5**  Supplementary Data 5
Genes (51): CDH13, AKT3, SWAP70, CRIM1, ZEB1, NAV2, TRIO, PLEKHG1, PREX2, PLS3, RASGRF2, SASH1, RALGAPA2, CNST, RAI14, DOCK4, ZNF385D, APP, SERPINE1, ADGRL4, ARHGAP29, SYNE2, PDE10A, RDX, TCF4, HIPK3, MECOM, BACE2, MAGI1, FLT1, PPP3CA, MAST4, PLCB1, SPARCL1, GMDS, PTPRK, TJP1, DOCK9, TM4SF1, PTPRM, EMCN, ADAMTS9, PALM2AKAP2, SEC14L1, WWTR1, ERG, PECAM1, GBE1, MCTP1, FAM241A, SAT1

Column: 41467_2023_38588_MOESM8_ESM.csv--Unnamed_32
Caption: a highly sensitive transcriptome read-out (Supplementary Data 4). Scanpy analysis27 of Constellation-seq data identified 1**5**  Supplementary Data 5
Genes (49): GJC1, AOPEP, TPM2, PDE3A, TRPC6, TJP1, EPAS1, EPS8, DLC1, PTEN, CACNA1C, TBC1D1, AGAP1, LHFPL6, ADAMTS1, PPP1R12A, ID4, INPP4B, LGALS1, LPP, CALD1, COL4A1, PTMA, PTPRG, PDGFA, COL4A2, ZFHX3, TNS1, CLMN, SLIT3, ARHGAP10, HIPK2, SPARC, PRKG1, SEPTIN7, ARHGAP42, EBF1, ROCK2, CPE, IGFBP7, IFITM1, NR2F2, MYO1B, PRRX1, ARHGEF7, UBA2, MAP1B, PRKAR2B, RBPMS

Column: 41467_2023_38588_MOESM8_ESM.csv--Unnamed_39
Caption: a highly sensitive transcriptome read-out (Supplementary Data 4). Scanpy analysis27 of Constellation-seq data identified 1**5**  Supplementary Data 5
Genes (51): PCNX1, RNF19A, SAMSN1, CYTIP, SMAP2, TNRC6B, PPP2R5C, PDE3B, CBLB, EMB, BTG1, MBNL1, DOCK10, CD96, TMSB4X, CD69, CXCR4, THEMIS, NIBAN1, ATXN1, CLEC2D, STK4, BATF, IL7R, FYB1, SYTL3, SLC38A1, SMCHD1, PIP4K2A, NR3C1, IKZF1, PTPRC, SRGN, STK17B, ZC3HAV1, ITK, SOS1, FKBP5, ZNF831, PARP8, SARAF, TSC22D3, CDC42SE2, ANKRD44, FYN, CNOT6L, EML4, FNBP1, PPP1R16B, IQGAP2, CAMK4

Column: 41467_2023_38588_MOESM8_ESM.csv--Unnamed_46
Caption: a highly sensitive transcriptome read-out (Supplementary Data 4). Scanpy analysis27 of Constellation-seq data identified 1**5**  Supplementary Data 5
Genes (51): KMT2E, RAI14, BACE2, SEMA3D, UVRAG, NFKBIA, CLDN5, GADD45B, TFF3, TC2N, CLIC2, CCL21, WWTR1, RHOJ, FTL, PROX1, RALGAPA2, TCF4, VIM, HS3ST2, FMNL2, PTPRE, STK32B, GNG11, PKHD1L1, HSPB1, SEMA3A, CPNE8, MARCKS, ZEB1, MMRN1, TPT1, CD200, NFAT5, TFPI, ARL4A, ATF6, IGFBP7, TSHZ2, S100A10, APP, CD9, AKAP12, TM4SF1, DNAJA1, PPFIBP1, CATSPERB, CAVIN2, PTPRM, NXN, ZFPM2

Column: 41467_2023_38588_MOESM8_ESM.csv--Unnamed_53
Caption: a highly sensitive transcriptome read-out (Supplementary Data 4). Scanpy analysis27 of Constellation-seq data identified 1**5**  Supplementary Data 5
Genes (48): SDK1, HSPA1A, ANXA5, BRK1, KDM1B, USP47, APOD, FTH1, TXN, ACTB, VIM, SORBS1, CFD, LGALS1, YAF2, CHORDC1, ZFAND3, IL6R, DLC1, SLC22A23, DCN, CXCL2, LAMA3, PDS5B, SERINC3, ZFP36L1, SOD2, FAM168A, NFKBIA, USP36, HMOX1, POLR1D, DOP1A, PANK3, TNFAIP6, MT2A, LGALS3, FTL, ZBTB38, CD63, RSPRY1, ABHD5, GADD45B, PGAP1, ARHGEF9, HNRNPH1, CSRNP1, OPA1

Column: 41467_2023_38588_MOESM8_ESM.csv--Unnamed_60
Caption: a highly sensitive transcriptome read-out (Supplementary Data 4). Scanpy analysis27 of Constellation-seq data identified 1**5**  Supplementary Data 5
Genes (46): SAMSN1, KYNU, SLC16A10, CD74, RAPGEF1, DOCK4, TMSB4X, CYRIA, EREG, ASAP1, PIK3R5, HLA-DRB1, CXCL8, CSTB, FTL, BCAT1, FCER1G, TYROBP, SERPINB9, SAT1, SLC7A11, JARID2, FTH1, ARL4C, EPB41L3, PID1, S100A10, HLA-DPA1, SMAP2, CSF2RA, TXN, SIPA1L1, CXCL16, ZEB2, HLA-DRB5, MTSS1, PTPRJ, TLR2, HLA-DPB1, CSGALNACT2, RBM47, SRGN, RNF144B, CD83, HLA-DRA, CYTIP

Column: 41467_2023_38588_MOESM8_ESM.csv--Unnamed_67
Caption: a highly sensitive transcriptome read-out (Supplementary Data 4). Scanpy analysis27 of Constellation-seq data identified 1**5**  Supplementary Data 5
Genes (38): SDK1, PARD3, CNTNAP2, CNTN5, NRXN3, DCN, GALNTL6, CLYBL, RAB11FIP3, EYS, CTNNA3, SMARCC1, DNAI7, AKAP9, CFD, MACROD2, PCDH15, OPCML, ABCA13, CDH18, WWOX, AGBL1, GALNT17, DCC, CTNNA2, CACNA1A, PRKN, DPP10, KAZN, RBFOX1, RIC8B, CSMD1, CALN1, KCNIP4, PTPRD, SENP5, DAB1, ANKRD30BL

Column: 41467_2023_38588_MOESM8_ESM.csv--Unnamed_74
Caption: a highly sensitive transcriptome read-out (Supplementary Data 4). Scanpy analysis27 of Constellation-seq data identified 1**5**  Supplementary Data 5
Genes (49): TUT7, CSTA, TMEM154, HECTD1, MACF1, DENND2C, POF1B, KRT17, ABLIM1, TMEM40, KLF3, GRHL1, CLDN1, TMEM45B, SBSN, EXOC6B, ARAP2, DMKN, S100A8, ELOVL4, CDYL, PERP, GLTP, KRTDAP, DSP, SPRR1B, MYO5B, FAM135A, PTPN13, PARD3, LYPD3, JUP, ABCA12, CERS3, PATJ, TTC39B, ESRP1, RAB10, MAP2, KLF5, MBOAT2, RALGPS2, CLIP1, S100A9, DAAM1, MAST4, DSC3, NHSL1, BTBD9

Column: 41467_2023_38588_MOESM8_ESM.csv--Unnamed_81
Caption: a highly sensitive transcriptome read-out (Supplementary Data 4). Scanpy analysis27 of Constellation-seq data identified 1**5**  Supplementary Data 5
Genes (51): ARHGAP42, CYTH3, IGFBP7, SLC12A2, CAV1, SPARCL1, GLUL, CBLB, UAP1, RASSF8, MAML2, FTL, ABCA8, CDH19, FN1, MTSS1, LPAR1, GSN, MCTP1, CNN3, LUM, SPTBN1, AKAP12, APOD, AKR1C1, CFH, CST3, PTGDS, FLRT2, FMNL2, DDR2, SCN7A, UBE2E2, BNC2, LAPTM4A, EBF2, FGFR1, TM4SF1, DLC1, ZBTB20, RGS6, ARHGAP10, SDC2, PRKG1, LAMA2, EPS8, BMPR1B, DCN, EGFR, MAP1B, TFPI

Column: 41467_2023_38588_MOESM8_ESM.csv--Unnamed_88
Caption: a highly sensitive transcriptome read-out (Supplementary Data 4). Scanpy analysis27 of Constellation-seq data identified 1**5**  Supplementary Data 5
Genes (48): SGCD, LYST, SOX6, RDX, ARMC9, OCA2, VIM, IRF4, CDC42EP3, BACE2, DIP2C, CDH19, MITF, MYO10, KIT, INPP4B, ADAM10, DLGAP1, DCT, MARCKS, FMN1, TYRP1, BCL2, STX7, PTPRM, CRYAB, GCNT2, SEMA3C, PAG1, TRPM1, SLC16A10, PMEL, EPS8, FSD1L, GPR137B, PLXNC1, MYO5A, PTPRJ, MTHFD1L, TDRD3, SOX5, TYR, PMP22, MDGA2, PLEKHA5, LONRF1, TMEM117, CELF2

Column: 41467_2023_38588_MOESM8_ESM.csv--Unnamed_95
Caption: a highly sensitive transcriptome read-out (Supplementary Data 4). Scanpy analysis27 of Constellation-seq data identified 1**5**  Supplementary Data 5
Genes (50): SEMA3C, PMP22, FRMD5, RDX, ANK3, BACH2, COL28A1, LARGE1, ATF3, IGF2BP2, SUPT3H, CAB39L, MTURN, OTUD7B, CTNNA1, MARCHF1, GALNT2, BCL2, CADM2, CRYAB, HSP90AA1, DNAJC6, VMP1, SIK3, DST, CNN3, CDH19, NAV2, ABL2, ITGB8, SPARC, TENM3, RETREG1, PRKCA, CLIC4, SORCS1, NRCAM, ZNF536, ARHGAP24, CADM1, DLC1, NRXN1, CELF2, FMNL2, GLIS3, MAP4K5, PRKD1, NRXN3, ERBIN, MAP4K3

Column: 41467_2023_38588_MOESM8_ESM.csv--Unnamed_102
Caption: a highly sensitive transcriptome read-out (Supplementary Data 4). Scanpy analysis27 of Constellation-seq data identified 1**5**  Supplementary Data 5
Genes (51): SPIDR, HPGD, DSTN, PTPN12, GLUL, SAMD4A, SLC4A7, TPSAB1, SAMSN1, FTH1, ABCC4, ELL2, SLC44A1, SASH1, ANO6, ACSL4, PUM1, UBE2E2, ABLIM1, STRN3, HDC, GNPTAB, MAP4, LGALS3, SMC5, FTL, CAV1, PHLDB2, RND3, SRGN, AOPEP, GNG12, ARHGEF12, CYLD, ROBO1, PTMA, APBB2, TNIK, KIT, SMYD3, JARID2, LHFPL6, MT2A, SGK1, TJP1, IGF1R, SLC24A3, MYO1E, ATP8B4, WWTR1, IL18R1

Column: 41467_2023_38588_MOESM12_ESM.csv--Supplementary_Table_9_Tcell_LC_cross-talk_signature_in_LC
Caption: differentiating HDM responding and non-responding patients, we tracked the identified gene signature (Supplementary Data **9**)  Supplementary Data 9
Genes (33): SEMA3C, LILRB2, CD99, L1CAM, TNF, GRN, COPA, ACVR1, DSG2, VEGFB, EFNB3, IL1B, NAMPT, EFNB1, EREG, CD47, VEGFA, COL17A1, LGALS9, AREG, CCL22, ACVR2A, TNFSF13B, CD58, WNT5A, PTPRC, SEMA7A, CCL17, ICAM3, FAM3C, LAMC1, PLD2, CRLF2

Column: 41467_2023_38588_MOESM12_ESM.csv--Unnamed_1
Caption: differentiating HDM responding and non-responding patients, we tracked the identified gene signature (Supplementary Data **9**)  Supplementary Data 9
Genes (32): MRC1, ACVR1B, COPA, TNFSF13B, CD74, CD58, CSF1R, CD40, ICAM1, TNFRSF1B, CCL22, SIRPA, CCL17, TNFRSF1A, PLXNB2, FLT1, ALCAM, SORT1, RIPK1, CD72, APP, FAM3C, PILRA, CD86, GRN, COL27A1, ACVR1, TNFRSF14, HLA-C, MIF, CD55, ACVR2A

Column: 41467_2023_38588_MOESM12_ESM.csv--Unnamed_2
Caption: differentiating HDM responding and non-responding patients, we tracked the identified gene signature (Supplementary Data **9**)  Supplementary Data 9
Genes (56): TNF, ACVR1B, DSG2, ICAM3, AREG, RIPK1, L1CAM, VEGFB, CD47, CCL22, IL1B, VEGFA, CD58, LILRB2, ALCAM, PLXNB2, PLD2, WNT5A, LAMC1, PTPRC, COPA, NAMPT, SORT1, EREG, CD72, EFNB3, CD55, LGALS9, CD99, MIF, ACVR2A, FLT1, TNFRSF14, COL27A1, CSF1R, ICAM1, APP, HLA-C, MRC1, TNFSF13B, CRLF2, ACVR1, CD74, TNFRSF1B, PILRA, CCL17, SEMA3C, CD40, GRN, COL17A1, SEMA7A, CD86, TNFRSF1A, EFNB1, SIRPA, FAM3C

Column: 41467_2023_38588_MOESM19_ESM.xlsx-Figure_4A-Unnamed_0
Genes (408): RPL10A, RPL15, ARL6IP4, CRIP1, WBP2, CDC42, SLC25A5, NUFIP2, TFG, RPL35, RAB8B, PELI1, SKP1, NFKBIZ, RPS20, EIF4G2, RPL32, RPLP2, RPL35A, CEBPD, MORF4L1, ATP1B3, RPL37A, RPL18, HNRNPA3, HLA-DQB2, S100A10, FNBP4, CLDN1, EIF3A, RPL36AL, HNRNPD, MRFAP1, PHF10, NDUFS5, SERF2, RPLP1, BHLHE40, NOP53, ENO1, JUNB, BZW1, RPL27A, RPS29, SAT1, AHNAK, DSTN, WSB1, CDYL, DDX21, RPS23, HMGN1, YBX3, H3-3A, OS9, HLA-C, COX7C, SACK1A, ARF1, CYLD, H2AC19, MAP3K7, THRAP3, ACTR3, ARL8B, SF1, RAP1A, DDX5, ADAM8, CALR, GPAT3, RSRC2, SNX3, XBP1, ANXA2, TPT1, RPS2, PCBP1, CDC42SE1, EZR, PPP1R18, KHDRBS1, RPS6, HNRNPM, IRF4, RPL4, HNRNPC, LDHA, HMGB1, ID2, TOP1, UBALD2, EIF5A, PFDN2, RPS3, RAB2A, HLA-DPB1, OSER1, RPL18A, H1-10, RAP2B, S100A11, RPL29, FNBP1L, ALKBH5, BCLAF1, PLEKHB2, ARF6, TPI1, FNBP1, TNFAIP3, RNASEK, PPIA, HLA-A, TMSB4X, RPS15A, KLF6, CA2, MAT2A, MTPN, CFL1, PPP1R15B, SRP14, MYL12B, FOXO3, CD44, CD83, CSDE1, GPX4, ETS2, DNAJB4, MATR3, UBAP1, OST4, CDC37, FAU, TUBA1B, COX6C, RPS27A, RPL13A, UBAP2L, ATP6V0C, ZFAND5, CNBP, PDIA3, TAGLN2, YTHDC1, JUND, ACTG1, HNRNPDL, PLCG2, YWHAH, EEF1D, HECA, RPL21, PCBP2, SRSF2, RPN1, TPM4, ANXA1, PPDPF, H2BC12, PEA15, UBE2D3, OSBP, RPL3, RPL23A, ARCN1, SLC5A3, SET, MIF, MAP3K2, B2M, HDGF, PIM3, ZC3H12C, RABGGTB, AKAP13, RPS25, SMS, CXCR4, OGA, RPL23, ACSL4, NUCB1, EEF1A1, ATP5F1B, H2BC5, RPL24, CFLAR, ARPC3, NFKBIE, RPL28, WAC, EIF4A2, COX4I1, PABPC1, HSPB1, ARHGDIA, RPS28, ANXA5, PNRC2, CTSZ, ZFP36, EIF1, IRF2BP2, ACADVL, TMEM123, BTG1, TOB1, MAN1A1, ITM2B, EEF1G, ARL6IP5, NACA, RPL14, UBB, CD74, PPTC7, MBNL1, HLA-E, RHOA, RPL36A, DNAJA1, ATF3, RPS19, SNRPB, CLDND1, RPL30, PFDN5, RPL13, SQSTM1, C6orf62, RAD21, PRKAR1A, RPL37, SOCS3, HLA-DRA, RPL8, EIF4B, RPL11, TRAF1, RPL39, TRA2B, ERP44, IER3, HSP90AB1, CYTH1, ALCAM, H3-3B, RPL17, HNRNPA2B1, RPS7, UBQLN1, GPBP1, MKNK2, JMJD6, HNRNPA1, SDF4, PMAIP1, COX6A1, PRRC2C, HNRNPH1, RPL36, RPS3A, EIF4H, TUBB4B, EIF4A1, RPL34, SDCBP, GHITM, RPL27, ATP6V1A, ATP5IF1, PNISR, HMG20B, CSNK1A1, GABARAP, DUSP1, ZFP91, TUBA1C, TRIM28, RPS11, NUP153, NAMPT, FLNA, RPL19, H1-4, ZNF267, CLINT1, RPL12, HINT1, EEF1B2, NME2, PKM, H2AZ1, NDUFA1, RPL7A, EIF3M, JMY, VEGFA, YWHAE, GPR183, PTMA, TRMT112, RPS21, YBX1, PPP2CA, CHMP2A, YWHAZ, HLA-DPA1, DNAJB6, RPS15, SF3B1, RPS18, PI4K2A, CSTB, ZNF207, BIRC2, RPS5, AUP1, TAF1D, BTF3, ANKRD30BL, RPS13, RPS4X, VIM, HLA-DRB1, SH3BGRL3, CST3, OAZ1, RACK1, NFKBIA, FTL, ZSWIM6, NR4A3, MARCHF7, SLC25A6, RPS12, PSME1, NUCLEOLIN, PTGES3, HLA-B, FTH1, SBNO1, GABARAPL2, S100A6, LCP1, ZFP36L1, RPL41, BSG, NPM1, NONO, INSIG1, AHSA1, EEF2, CHMP4B, ST8SIA4, RPS8, HSPA9, AMD1, MAP4K4, RESF1, ILRUN, GAPDH, ACTN4, CLIC1, RPL10, HNRNPF, MACF1, ATF4, RAD23B, CDKN1A, ELF1, PICALM, UBC, IL1R1, RPL38, LAPTM4A, RPS24, HSPA8, HNRNPK, HMGA1, HSP90B1, GADD45A, EWSR1, H1-2, PNRC1, EDF1, USP12, PFN1, RPS16, CD63, MYL6, RBM39, UBA52, IER5, RPLP0, HLA-DQA1, SIRPA, NFKBID, ATP6V1G1, DRAP1, PLEC, MMP9, GNG5, RPL7, ABI1

Column: 41467_2023_38588_MOESM16_ESM.csv--Supplementary_Table_13_Signatures_for_GWAS_analysis
Caption: stress responses and key immunological and structural features predefined in the study (Supplementary Data **13**)  Supplementary Data 13
Genes (46): GSTT1, MT1F, CD207, IFNG, MT1G, AHR, GSTM1, STAT3, ENTPD1, CCL5, IRF4, OVOL2, NR3C1, SLC39A8, ADORA3, OVOL1, IL1B, PPP2CA, HSP90AA1, SPINK5, KLF4, MT1E, TNF, KLF10, KLK5, SOD2, MT2A, CAT, TNFAIP3, HSF1, IRF1, HSPA2, IL4, GSTP1, MT1H, MT1X, HMOX1, IL4R, FTL, MT1M, KLK7, SLC39A4, GATA3, FLG, PPARG, ZNF675

Column: 41467_2023_38588_MOESM16_ESM.csv--Unnamed_3
Caption: stress responses and key immunological and structural features predefined in the study (Supplementary Data **13**)  Supplementary Data 13
Genes (1989): MST1R, GALC, SP1, TNFRSF14, OSMR, RPL5, PCK1, ELK1, NXPE1, MPV17, MAP2K4, UTP14A, SBNO2, PIM1, PDE4B, LNPEP, CDKN2C, SHBG, CTSW, LIFR, ZNF385A, SLAMF1, YWHAE, ADAM17, MXD4, KIR2DS4, TRIM8, ERAP2, DOCK2, HLA-DQA1, GZMM, IRF8, CIMAP1B, NRAS, ANGPTL1, CDKN1B, STRADB, IRF9, LITAF, CMPK2, SLC3A2, UBASH3A, NFIL3, PTPRC, INPP5B, BORCS5, NCR3, AIRE, RERE, HSP90AB1, RRP1B, HERC6, APOE, FGD2, SERPINE1, HLA-DMB, PRKAG2, TCF4, IL17C, RBPJ, IL12B, POLR1B, PDGFB, CCNB2, EIF3H, CD1B, MMP3, NUSAP1, FABP4, MMEL1, G6PD, UTP14C, ZNF532, CEACAM8, ADORA1, IL6ST, SMG7, ADORA2B, C8A, SLAMF7, CIDEB, SPEN, ACLY, PRSS53, CARD16, SLC27A4, TXN, PANX1, G6PC1, VAMP2, BTNL2, HLA-DOB, PLD3, AIM2, THBD, BAD, NLRP3, DTX3L, YWHAH, FCGR3A, CLEC2D, PPIA, PLTP, IKBKE, KIR2DL3, CD80, VAPA, TNPO3, ODF1, SMN1, PLCG2, MKNK1, ANTXR2, TREM1, ADRB3, MAPK4, VILL, GAB2, XRCC6, IFRD2, RPSA2, CXCR6, NRG3, PADI4, STAT3, ITGB2, LGALS9, IFNGR2, WARS1, RALB, FLT1, KRT1, CCL3, PTPRK, PPP2CB, VMP1, IFNA16, UFD1, BCR, P2RX4, CNTFR, C1QB, MCM2, GCLC, SYK, ADA, DFFA, IFNAR2, VTCN1, MMP28, TEK, UBE2L3, C8G, SGMS1, IFI27, NDFIP1, S100A7A, B3GNT2, PPP2CA, SLC2A4RG, HLA-F, CSF2RA, PRL, ETV7, LEF1, SERPINF1, HNRNPF, CCL5, CSF3, SNAP25, IFIH1, OR5B21, TNFSF13, KRAS, NPEPPS, INPPL1, TXNDC9, IL12A, HBP1, FCRL4, ATP6V0A1, MEF2C, CCNH, SPATS2L, TSHB, SMAD2, RBBP4, NOTCH2, RNASET2, ARG1, C5AR1, G3BP1, ITGB1, MMP2, KIR2DL2, IL20RB, TOLLIP, IL18RAP, SMAD4, AGER, SIRT1, PROSER2, IGFALS, TCEA1, PLEK, REV3L, TLR2, PDRG1, RB1, CFD, SLC30A7, DDIT4, MME, TSFM, THBS1, ITPR3, KBTBD8, IFNK, MAP3K2, CCDC60, CCR8, ISG20, ATP6V1H, CIDEA, EDNRA, ICOS, RUNX1T1, POU2F2, HDAC3, CLU, ATG4B, PXK, MPZ, NLRP2, CST3, FBXL19, SERPING1, LAMTOR3, PHACTR2, KPNA2, HMGB1, ERBB3, ACOT2, MAP4K2, MBP, TAP1, STX4, CD70, SERPINA1, MMP9, CXCL11, RAMP3, OAS3, RGS12, H2AC8, EDEM3, ERAP1, BIRC7, ACVR2A, RAD51B, CSF1R, POLR2A, TIMMDC1, CCR4, JMJD7-PLA2G4B, STAM, ICAM4, TLR3, ADCY3, LAG3, EEF1G, NRDE2, CTDSP1, DGKA, IFRD1, KAT2A, RANGAP1, PROCR, H2AC6, C1QA, AQP9, LGALS8, C1S, CXCL13, GRK6, IL17D, TNFSF12, UBE2D1, MS4A2, E2F4, C1QTNF6, TRA2A, SLC27A5, FADS1, RIPK1, MAP4, IL5RA, AP2A1, MSRB2, ELANE, MACIR, ATP2A2, CD160, IFNGR1, BABAM2, NFE2L1, AGO1, MAGED1, DNAH12, IFITM3, RFC4, EMSY, MEFV, TET2, IL1A, EZH2, OSM, MICB, H3C10, MPL, CEBPB, CD44, NSF, HHAT, IFNA14, NDUFAF1, ACOT1, IDH2, ESRRA, PLAAT4, GSDMB, CTDP1, BIRC2, CXCL10, PTPN3, TRADD, CCL14, SLC2A4, APP, GSDMA, BLTP3A, CAV1, TNFRSF10B, IL5, CD8B2, PRKN, CLTC, DIS3, ZBTB16, MIP, ACADL, STXBP1, SMAD3, PTGDS, KLF10, KRT9, XBP1, PTK2B, GRB2, INAVA, F2, MMP11, PROS1, IDO1, TIMP1, ILF3, SFN, C5, PPARA, FABP1, IKBKG, MMP7, HLA-DQB2, CREB3, SHC1, CDK11B, NF1, EIF3K, IL11RA, MMP1, CREB1, SLC27A2, CCR3, H2BC5, ALOX15, SELP, MAPK8, APELA, IL1R1, S100A9, TRIM35, PNOC, GBP5, ADAM10, ECH1, PTGS2, EXOC2, PI3, LTBR, BIN1, SPAG4, RXRB, APCS, PLSCR1, SLC15A4, IL13RA1, TNFRSF4, P2RY10, ELAVL1, NARS1, OAZ1, MAPK7, NCOA5, IL17B, NEO1, H2BC12L, ICOSLG, TRIM63, MYC, TRIM68, AQP2, MAPK12, IFNAR1, ANXA3, APOA1, ATF2, FLT3, GNAI2, AGAP2, MYZAP, ITGA11, PFKFB4, JAK3, NELL2, CDK8, SERPINB2, CX3CL1, RIGI, IKZF2, MYRF, COPS2, MANBA, TBK1, MAPK15, TIGIT, GPX1, CD74, ABCA1, RAC1, CISD1, SYN2, CRTC3, LPL, SKIL, INPP5E, CXCR1, PCGF2, TNFRSF10C, SLC27A6, PTGDR2, ANXA5, PPP2R5D, TRIB1, DDX6, TNFRSF11A, FBXW11, LGALS3, MAL, LPIN2, LTBP1, PDX1, H3-4, NR4A2, PARD3, NOD2, TNFSF10, MBD2, GRHPR, SNCG, STUB1, PLCH2, ICAM1, ELP1, TNFAIP8, UQCC1, PLK3, MMP8, CCNA1, SMN2, TNFAIP2, SPP1, FGL2, PRMT5, PSMA6, GRAP2, RPS6KB1, MAP2K3, RELA, ACP5, CLEC16A, GNLY, CX3CR1, AGT, GCGR, UCN2, ABCB1, DIABLO, TIPE1, CASP5, NRF1, CXCL1, TNFRSF12A, IFNB1, FOXC2, CALM3, PIK3CD, ZEB2, GZMB, KIR2DL4, TNFSF13B, PYHIN1, RTKN2, IMPDH1, RGS14, HLA-DPA1, GRB14, SP110, IFI44, JAG1, AP1M1, RXRG, DENND1B, CCL27, EXTL2, THADA, TICAM1, HMGB2, ORMDL3, HLA-DPB1, ANKRD22, JAK1, PLD2, MMP16, HIF1A, SERPINA3, TREX1, IL18BP, CREB3L2, NFKBIL1, IFIT1, SMAD1, C3, MAPK9, IL36G, NCOA3, XCL1, ACSL5, NR3C1, KNG1, HOXA9, DFFB, ITIH4, OASL, ST3GAL5, LSM7, CCL23, DLK1, CXCR3, SEC14L1, LYZ, PET100, SLC22A5, IL18R1, TUBB4A, EIF3CL, RNF114, MSN, IL31, UBA7, PIK3CA, ZDHHC2, BLNK, CD14, PDGFRA, NAMPT, PARK7, CD81, CTSC, KRT5, RPL19, GPR35, BST2, CD6, NCF2, FPR1, TNFRSF1B, SIGLEC1, NPRL2, ATG101, PAK1, SP140, AKT2, EPSTI1, GRK2, SHMT1, PMPCA, MAX, MAFF, MAP4K4, EIF3B, IL26, SAMD9, THRB, MAP3K7, OAS1, TSG101, HNF4A, UBE2E3, ATR, LRRC32, EPO, C4B, RAF1, TNFSF9, IFNA8, PRLR, RETN, LRG1, HDGFL3, FURIN, MAP2K2, APOBEC3G, CSK, CTNNB1, GMPPB, PPBP, DLL4, CEACAM3, CEBPA, USP4, SNX32, TGFB2, CEACAM4, SOCS1, TNFAIP6, TCF7L2, EEF1A1, POU3F1, FCAR, CD151, MAMSTR, MACROH2A2, ERCC3, IL10RB, FKBP5, UBQLN4, KEAP1, SLC33A1, GSDMD, ITGA4, ABCC3, SREBF1, TNP2, MED1, CDKN1A, CEBPD, LY9, DACT1, CLEC7A, NEUROD1, RNLS, PRXL2A, LY96, LGALS3BP, VDR, SCD, GPR65, GLIS3, KMT2A, CD48, CD7, NOD1, WDR33, AHR, TRAF2, GSTP1, FABP3, SOCS5, PRKCH, CEBPG, CAMP, ROCK1, IRF6, DDX41, LYN, MAN2B1, NKIRAS2, MXD3, KIR2DL5B, FASLG, MX2, IFITM2, FCRL2, RASSF5, PYGL, CCDC88B, STXBP2, PSMA3, CLEC4A, EPOR, CGA, IFNLR1, GHDC, MAPKAPK3, CCND2, PIP5K1B, CYP51A1, TTN, NFKBIE, PPIL4, ACKR2, IRAK3, KDM1A, MERTK, HPGD, PSME1, HCK, SORBS1, PIK3R2, MMP19, CAVIN2, FLT4, CDK4, PPARD, IL3RA, BRWD1, GPI, SURF1, MALT1, HLA-DOA, APEH, MPDU1, AHI1, IL18, LBP, AKT3, ELK4, TRAF3, CASP3, IL20, CEP57, TAP2, NUDT1, ZMIZ1, IDH1, CD1C, SELPLG, HES1, TNFRSF6B, NFATC3, CCL18, CDKN2D, NADSYN1, ACSL4, FADS3, CRK, ZNF683, SOD1, ACE, PRM3, HSH2D, SOCS2, SUCNR1, PRKDC, ACOXL, CTSL, S1PR5, SMIM20, EHHADH, CD52, UNC93B1, BCL2A1, HLA-B, HLA-DRB3, SERPINB1, G0S2, SDC1, ERO1A, CCL16, JAG2, DEXI, MEF2A, IRS2, FCER1G, ZBP1, FUBP1, BRAF, PPP2R3B, SET, TNFRSF8, LY6E, POLR2M, HLA-A, ITGB7, CEACAM1, PSMB8, AICDA, SANBR, GPX4, POLI, ABL1, HLA-DRA, CELF1, TCN1, PLAUR, C9, ABCC2, LIME1, TAPBP, CD19, BCL10, AP1S1, AMIGO3, PCLAF, TACC3, MECP2, YY1, OTUD7B, IL2RB, GZMA, STK11, LYST, DNMT1, TRAF6, FCGRT, PRKAA1, IL9R, TOB1, NOS3, HSP90B1, XAF1, CD40LG, WNT10B, LTB4R, SALL2, MSTO1, FCRL1, VCL, VWF, GLP1R, LOXL2, LTF, TYROBP, PRND, RPSA, RFC2, FABP5, VNN2, TATDN1, RAC2, CSF1, PRDX2, SEC16A, SLC44A2, SLC11A1, LILRB3, FOXP1, S1PR4, TMEM176A, IL32, IL10, GBP2, UCP1, NFKBIA, ANGPT1, SH2D1B, USP18, CDC37, CARD11, ESR1, CLEC5A, PCK2, HAVCR2, TFRC, POLR3H, CCL8, ALPL, TLR9, PIGR, IL6, LOXL1, INPP5D, CYP4A11, PTK2, CD3G, NIBAN3, PRKAR1A, SNRPE, RAB5A, TNFRSF1A, BUB1B, PTPN6, PCSK5, TP53, FOXP3, TCF7, FCER1A, CREB3L4, ADAM33, SDHA, EGR2, CXCL3, CCNB1, CDK9, TNFRSF11B, IL27RA, SF3B3, PRICKLE1, IL3, MTF1, CSNK1D, EFR3B, MAPK1, DNASE1L3, SOCS3, CD46, CASP10, ZFP36L1, SH2B3, CXCL8, TSC22D3, F2R, TAX1BP1, LTB4R2, ADGRE5, ZNF91, ATG5, MBD3, CD4, STK11IP, HS3ST6, IL22RA2, TAB2, CYP4A22, NKX2-3, CRYGD, MAP3K8, ACIN1, TUBB, S100A12, NPM1, B2M, SPAG5, MAP3K3, GTF2H4, MAP2K6, DPP4, SERPINF2, AIG1, FCGR3B, KSR1, CCL7, SOCS4, GSTM4, RASA3, MAP2K5, AP2M1, MZB1, RASGRP1, PSIP1, TBP, CD247, CDC6, H4C8, NPRL3, ITGA2B, ACSL6, PDPK1, RELB, IFNA1, ATF4, MX1, CCR5, IL6R, LCN2, RAG1, TAB1, IL16, AQP1, THEMIS, APOBEC3B, MSH2, PRSS2, CD24, PF4V1, PTPN1, CRCP, NR2F1, LBH, ATP5F1B, IFI30, C2, GHR, NAIP, TMEM50B, DBP, IL9, MTR, FAM81A, IGFBP1, SP100, TAF1A, EVI5, NOTCH1, TG, ITGAE, HMGA1, KIT, RSAD2, TNS1, MBL2, SQSTM1, IRF7, SELL, BCL2, IL15, TRAF4, ELF3, PRKAR1B, EGFR, RIPK2, S100A8, IP6K2, LIF, IFNA4, SNRPF, MAP2K7, FGR, SNRNP70, MAML2, ITGA6, CD177, DDAH1, COPS5, IL21R, TASL, IFI16, TPO, MAF, ACE2, ITGAL, CLEC4E, CCR7, NR1D2, POMC, UBE2L6, TMED7-TICAM2, IL17A, IL33R, TNFAIP3, MAP3K4, HLA-DQA2, PPP2R3A, CLEC6A, IL4I1, SOX8, ITGA5, CTSZ, DVL2, PRR15L, IL27, MAML3, CISH, IFI6, CD1A, ABCC8, CPEB4, SIGIRR, HPCA, ACSL3, ACP3, CAMK2G, ADAM30, CD79B, IFNL2, TF, ATG16L1, ZGPAT, GPR18, TRIB3, IFNG, ENO1, GPR183, RAG2, MAPK6, OCIAD2, CDH2, TNFRSF18, CDC14C, YDJC, ADORA3, CTPS1, SLAMF6, ILK, PARP10, JAZF1, CDH11, ALOX5AP, CCL13, CSF2, TNIP1, PDCD5, LILRA5, FN1, MTMR3, NOS2, CD33, POLR1C, CDKN2A, TAL1, TGS1, TNFRSF21, FCER2, PDLIM4, GK, A2M, LAMP5, IRF5, SDC2, PSMB9, GFI1, DAB2IP, MIB2, USF1, IKZF1, MTA1, RNF186, H2BC12, LTA, IL12RB1, CYP1B1, PRKCB, CYP27A1, SPTAN1, SMARCD3, PRDX5, SPINK1, DHX9, LILRA3, PPIG, NFATC1, NPTN, FOXO3, CARD9, BACH2, ID1, JUN, PIAS2, CIITA, FCRL3, MAPK3, ST14, STMN3, MPO, POLR1D, IRF2BP1, CLEC4D, CFH, SOX5, GBP1, TRAF1, BCL2L1, CARD14, APOC3, CELF2, ERBB2, CEACAM6, FYN, THAP7, BARD1, TNNI2, CBL, LAMP2, DYNLL2, CFB, PLCL1, IRF3, NFKB1, ODF2, RRAS2, CD1D, IL19, TSC2, SAMHD1, IL13, TLR6, NCOR2, SLC45A1, IKZF4, CUL1, ABCC5, ERRFI1, S100B, WWOX, COL1A1, HLA-C, CCR2, RIT1, LPIN1, RBM14, ARHGAP30, FES, JAK2, TNFRSF10A, CREM, PADI2, STAU1, SELENBP1, RGS1, FOSL1, EP300, HSPA5, TNFRSF13B, PIAS1, LRRC41, CDK11A, ATP2B4, PSTPIP1, KIR3DL2, STK26, PRF1, ELN, YWHAB, INSR, TGFBI, SYN1, LAMP1, SPHK2, IL2RA, RABEP2, CRLF2, ZC2HC1A, TAF5L, NCAM1, KLRF1, MDM2, CD59, SERINC3, NFKB2, PLEKHG5, EIF3D, IL33, MAPK14, ACOT13, IMPDH2, STAT1, SPPL2B, RAVER1, PRKCD, IFNW1, IRS1, CTSO, IGF2BP3, FCGR2B, GTF2F2, NRBF2, CD9, SP3, CDKAL1, TXNDC11, ST6GALNAC1, KIR3DS1, CD3D, MST1, NKX2-1, ACTR1B, KCNJ2, CAVIN1, CIRSR, HELZ2, CAPN1, KLRB1, HERC5, IRAK4, TRIP6, DHCR7, SNRPD2, PRDM1, PSMB10, TRIM25, HHEX, MTREX, C8B, HBEGF, DDX24, SH3BP2, KIF22, CCL4, ARRB2, PHGDH, CTNND1, IL7R, PDCD2, CDH5, CSNK2B, BCL3, DLD, DDIT3, ACKR1, ITGB8, CCNY, CAMK1G, GCG, ARL3, HLA-DRB1, IKZF3, TNFSF11, RPS6KA5, ATF1, EXOSC8, KIF21B, ZDHHC20, ZEB1, HPRT1, TBC1D10B, CLEC4C, CD5, CYBB, CCRL2, EIF4EBP1, PLP2, SRC, CD40, EXOSC2, BAZ2B, FLRT1, ANXA1, SLC22A4, P2RX7, PF4, TBX21, CCL11, EDC4, CCR1, KLF4, BUB1, ARHGEF1, FLI1, TLR10, CDKN1C, ATF3, MLLT3, MLH3, BID, DOK3, IL7, TCL1A, CHUK, TP53INP2, PRKD1, FCN1, SPI1, NKG7, TRPT1, F13A1, PRKAR2B, SH2B1, NCK2, ETFDH, BIRC5, IL4, CDC42, CENPO, CTSA, JUNB, DGAT1, FOS, IFIT3, PRXL2B, LTB, PRDX6, CFLAR, TEC, HLA-DQB1, DNMT3A, PLEKHB2, ANXA2, RASIP1, SH2D1A, BANK1, FLT3LG, PRTN3, RO60, TANK, PLP1, CD79A, WNK1, IL17RA, SERPINA7, CCL22, FABP6, GUSB, RBMS3, TRAT1, SLC10A4, ATM, PTPN11, XIAP, TXNIP, HDC, ICAM5, REPS2, CSF2RB, AQP4, IFITM1, ARF5, ETS2, CD83, PDPN, LSM5, IKBKB, CMKLR1, PTPN2, HSPA6, F3, CRP, IGFBP3, RAPGEF1, VAMP3, ICA1, MAPK13, OLR1, FABP7, TLE5, CD36, DUSP1, BMP8A, DEFA4, RBM17, GZMK, RORC, METTL1, MAPKAPK2, TLR8, OAS2, YWHAZ, NCBP1, IQGAP1, CD68, BATF, PNMT, LIX1, RTEL1, DUSP4, PPARGC1A, PTPN22, IL17RC, MAPK11, ZBTB46, TGFBR3, BDNF, IL4R, HGS, GFAP, KIR2DL1, TNFSF4, PDGFA, BTK, H3C8, CD34, BSN, NRP1, TSPAN14, S100A7, CGAS, HTT, CTSG, IRF2, ABCF1, IL23A, ENPP1, IDE, PDGFRB, FBP1, AFF3, PARP1, SIPA1, IL2, ELMO1, TNFSF14, CYLD, POLR3D, MARCO, PHTF1, AAMP, CREBBP, IMMT, CCL26, CXCR4, HMOX1, ITGA2, NTF3, VEGFA, MS4A4A, PNKD, MR1, CXCL2, EIF3C, CPT2, RUNX3, PCSK7, HNF1B, TNFSF8, TNFRSF25, FER, GRN, CD28, LPXN, CDK6, TICAM2, SKP1, MAD2L1, DAXX, ARF1, IFNA5, CD86, CXCL6, YTHDC1, WDFY4, LILRB4, NFKBIZ, CPT1B, GZMH, PLCG1, HLA-DRB4, TSLIG3B, TBKBP1, NFATC4, TRIM22, IRAK2, KRT2, IL2RG, ITPKA, CDK2, SLC27A1, IPMK, PRDM2, TYK2, CCDC116, SNCA, SERPINA12, SELE, ARAF, BTC, ME1, C4A, NLRP1, HRAS, ACTL6A, CASP8, FCRL5, NOTCH3, CCL2, SMURF1, GTF2F1, SYNGR1, RORA, ALAS2, EED, CD8A, TPD52, TRAF5, MPZL1, PLCL2, GLDC, LSM6, EGF, TRAF3IP2, ACTG2, IL12RB2, FIGNL1, S1PR1, MLYCD, ITGAM, TNF, CASP2, GPR25, ENTPD1, TNFRSF10D, BASP1, CXCL5, SNAPC4, SAP30, PYCARD, CBLB, NMT1, CCL20, ARID5B, IFNL1, IFNE, CD27, EIF4A2, MLX, C1orf53, PRKACA, TNFSF15, TIMP2, TRIM26, CD3E, SLC15A2, IL36B, XCL2, VOPP1, ANGPTL4, MMP13, FOSL2, ADCY7, PECAM1, ABHD6, RNF126, MED12, LRR1, TLR1, SNAP23, RIMBP3, RPS6KA4, IL1RAP, PDCD1LG2, IL20RA, TIMP3, HSP90AA1, IFIT2, VAV1, CAMK2D, F8, CD226, BRF1, DNM3, CD58, RNASEH2A, ATG9A, TFDP1, ADAM12, TSPAN33, RXRA, LST1, RAB11FIP1, BTLA, IFNL3, TRIM21, RAP1A, UBA52, AP1B1, PHRF1, JRKL, KIR3DL3, TNFRSF9, IRGM, IL24, GART, FADS2, GUCY1B1, HSPA8, DAP, IL22, PIK3R1, CD69, TIRAP, SLC9A8, CYC1, DCLRE1B, MPV17L2, BLK, GATA3, BAX, LCN1, LSM4, SRF, CTSD, NFE2L2, PVR, PLCB1, TELO2, MMP12, TGFA, GMPR, CXCR5, CD55, VCAM1, CPA3, PIK3C2B, ZBTB38, FUT2, TXNDC5, LCK, CASP1, ATP6V1C2, ICAM2, APOA5, ASPA, TAGAP, NCOA6, AKT1S1, BRD8, CDC20, SLC7A5, IFNA21, ACADM, ACOX3, CARM1, TGFBR2, RNASEL, LCP2, CR2, DHX38, TCIRG1, EGR1, EBI3, MAP4K1, KIR2DL5A, TGFBR1, ANGPT2, TMBIM1, UBB, RAB31, ANK3, BCLAF1, BABAM1, EZR, RCAN1, ADAMTS5, MYD88, RPL4, CCNE1, CXCL12, IL10RA, IRAK1, IL17F, RIPK3, TTYH3, IL1B, NAA25, FABP2, MS4A1, EPHA1, HIRIP3, CCL21, DLL1, ADAR, BMPER, NR1I3, CCNA2, CD274, ORAI1, ADI1, LAT, PRKCQ, DLGAP5, CD22, CD244, MAP3K1, RALBP1, GPD1, KLC1, ROCK2, IQCB1, PAX5, IP6K1, TXK, SAR1B, NR1H3, TAB3, CD2, KRT24, C7, ATP6V0C, LAMP3, MIF, FOXG1, PPARG, GCOM1, PBK, BATF3, VSIR, STRAP, FADD, KRT82, ADORA2A, TSHR, UBE2S, HDAC1, H4C5, CRLS1, IFI35, NUPR1, NCR1, SCGB2A1, LRP1, KIR3DL1, FOXN3, SAMD9L, MTOR, ACOX1, C19orf33, SERPINH1, CFP, SCNN1A, STAT4, RHOA, APC, AGO2, ZNF831, PKM, KLRK1, CHD4, CD96, ZFP90, STAT5B, PDE4A, ANXA6, ADIPOQ, PITPNM2, CD276, SLAMF8, CXCR2, CSF3R, TNFRSF17, RUNX1, SCAMP3, STAT6, BIRC3, SLC11A2, EPS15L1, ANG, CYP7A1, IL31RA, CD209, E2F1, IL1R2, CCL17, F11R, HSD11B1, C3AR1, MAG, MMP10, FCMR, CCL24, ORC2, FBXO7, ACAA2, NXPE4, MTMR14, ETS1, PTGER4, LSM1, RRM2, CTSH, TUBD1, ALAS1, SMAD7, SYNJ2, GSK3B, AKT1, CHD9, HLA-DMA, SPRY4, POU2F1, KIR2DS2, CCL19, IGFBP5, MAP2K1, GCK, TGFB1, PLAU, USP21, CCND1, PMP22, SOX4, PLCB2, NFATC2, MUC1, CCR6, AHSA1, FAS, ACSL1, IL21, ANKRD55, TOP1, RPS6KA2, ENTR1, RAB4A, TNC, CD164, PTEN, INS, ID2, SPRED2, EOMES, BIRC6, LEPR, PDCD1, TLR7, CD38, STING1, GNA12, MOS, CARD8, HLA-E, PNP, KRT10, SMARCA4, SGK1, RMI2, OTULIN, TGFB3, CCND3, ISG15, CYBA, REL, SIGLEC5, MRPS7, SPIB, STAT5A, CDC14B, ITK, ZAP70, TLR5, GPR84, ITGAX, MAP3K14, PTPN18, PPARGC1B, MCL1, CD84, TLE3, IFI44L, GSTO1, CDHR5, PPA1, IRF4, SMAD5, C6, MAPK10, C1QBP, MAPK8IP2, KLRD1, CD8B, CSTF3, HSPB1, HEXB, IL15RA, MIDN, TNFSF18, TRIM14, ADM, CDKN2B, LILRB1, IRF1, ICAM3, IFNA2, TMT1A, TNFRSF13C, CCL15, CTLA4, ATF6, AP2A2, CEP250, PGK1, BCL6, SLC2A3, PPRC1, STAT2, CD163, UCN, COG6, NFKBIB, EIF3J, ARPC2, CXCL9, HMGCS2, IL23R, ALOX5, MRPL40, CPT1A, LSP1, IL1RN, FCGR1A, TLR4, PSMC5
